Gene lists read by software from the paper's tables and supplementary files (Rummagene). Names were converted to human gene symbols, whatever the organism studied; row order is not kept.

Genes (5): ARLN ELN MLN SLN STRIT1
Column: v1.xml-Table_1-SERCA2a-micropeptide_Interactions; v1.xml-Table_1-Unnamed_5

Paper: PMC6885550
